Source: Rummagene, which extracts columns of genes from supplementary tables. Genes are given as human symbols even where the study used another organism, and not in the table's order.

Genes (29): ZNF107, CHRDL2, IL1B, TNIP3, ANO1, SLC25A34, SLC9A4, SLC19A2, PLA2G4F, ARL17A, KRT76, ANKRD33B, S100A7A, SLC6A9, OSM, ACTG2, NOS2, CSF3, WNT11, FPR2, SACK1G, IL6, CELSR2, ZNF81, LYPD1, GRIP2, GNRHR, PTX3, AQP9
Column: AJI-91-e13814.nxml-TABLE_2-HGNC_ID

Genes (153): IER5L, PPP1R14A, TREM1, G0S2, PLEK, S100A7A, ITGA7, FCER1G, LMCD1, FABP3, TMEM88, ACTG2, VAV1, GZMB, ANO1, NES, OTOF, MYL9, CLEC4E, C5AR1, AQP9, CXCR1, FCGR3A, SOCS3, CCDC71L, FCGR2A, NOS1AP, OSM, GIMAP4, TNIP3, PGAM2, SH2D1B, TNFRSF6B, KCNAB1, MCAM, SLC19A2, CLEC4A, NCOA7, P2RY6, CXCL1, CELSR2, SYTL2, MYCT1, SLC25A34, SLC9A4, GNRHR, PITPNC1, CHRDL2, SMIM10, NRGN, CEBPD, TNFRSF1B, MEFV, MNDA, ABCG2, IL6, SLC49A3, LYPD1, STOM, FCGR3B, RNASE2, ECSCR, AOC3, GPR68, CTSL, RGS16, FPR2, CCL2, HIGD1B, TPM1, RGS2, RTEL1, PDE9A, HNMT, NOS2, KRT76, GPR84, TMC5, STIMATE-MUSTN1, CSF3R, LYPD2, SRGN, RDH10, PTX3, TMEM238L, WNT11, DES, OLFM1, ADGRE2, ICAM1, GZMA, TNFAIP6, CSF3, TRIM17, SELE, KCNK3, CKMT2, SLC11A1, ZNF107, ANKRD33B, GIMAP7, SMOC2, SOCS1, ERG, RCAN2, TNFRSF8, IL1B, MARCHF3, CD2, GNG11, LRRC32, ADAMTS4, RBPMS, CCR5, GRIP2, DAXX, ARL17A, PDK4, SLC6A9, BCL2A1, CYP27B1, KCNMB1, KLK9, FPR1, NNAT, HEY2, ACKR1, PLA2G4F, ACTA2, C1orf54, NOS3, SACK1G, CHST2, OLR1, C1orf226, HRH2, C11orf96, QPCT, POPDC2, SOD2, SAMSN1, STS, SLC2A3, CHI3L2, RERGL, NLRC4, ZNF81, CD300LF, DTNA, CXCL2, SAMD3, CD300E, ADGRE1
Column: AJI-91-e13814-s005.xlsx-Supplementary_Table_2-symbol

Genes (22): HDAC1, SP1, E2F1, YY1, AHR, PPARA, SPI1, NFKB1, REL, SP3, RELA, NFKBIA, STAT3, CEBPB, CEBPA, SIRT1, ERG, JUN, XBP1, ETS2, HMGA1, STAT1
Column: AJI-91-e13814-s001.xlsx-TF_TRRUST_Up-Term

Paper: PMC11717577
